Gene lists read by software from the paper's tables and supplementary files (Rummagene). Names were converted to human gene symbols, whatever the organism studied; row order is not kept.

Genes (16): ANPEP, CD14, CD19, CD2, CD22, CD33, CD34, CD36, CD38, CD4, CD58, FCGR1A, FUT4, MME, MPO, NCAM1
Column: nihms-1965882.nxml-Table_1-Flow_cytometry_marker

Paper: PMC10873150
